Paper: PMC9800604 (part 4 of 9)
Gene lists read by software from the paper's tables and supplementary files (Rummagene). Names were converted to human gene symbols, whatever the organism studied; row order is not kept.

Column: Table_2.xlsx-DEGs_CD8__NK_Teff-CD8_NK-like_early_effector_T_cells
Genes (2179): A1BG, AAK1, AASDHPPT, AATF, ABCE1, ABCF1, ABHD14B, ABI1, ABLIM1, ABRACL, ABTB1, ACAA1, ACAA2, ACADVL, ACAP1, ACAP2, ACIN1, ACO2, ACP1, ACTB, ACTG1, ACTN1, ACTN4, ACTR1B, ACTR2, ACTR3, ADAM8, ADAR, ADD1, ADD3, ADGRE5, ADH5, ADIPOR1, ADRM1, ADSL, ADSS2, AGTRAP, AHNAK, AHSA1, AIP, AKAP13, AKAP9, AKIRIN1, AKNA, AKR1B1, AKR7A2, ALDH9A1, ALDOA, ALKBH7, ALOX5AP, AMZ2, ANAPC11, ANAPC16, ANAPC5, ANKHD1, ANKRD12, ANKRD44, ANKRD49, ANP32A, ANP32B, ANP32E, ANTKMT, ANXA1, ANXA11, ANXA2, ANXA2R, ANXA5, ANXA6, ANXA7, AOAH, AP1G2, AP1M1, AP1S2, AP2A1, AP2M1, AP2S1, AP3S1, APBB1IP, APEH, APEX1, APH1A, APMAP, APOBEC3C, APOBEC3G, APOL6, APPL1, APRT, AQP3, ARAP2, ARF1, ARF3, ARF4, ARF5, ARF6, ARFGAP3, ARFIP1, ARGLU1, ARHGAP1, ARHGAP15, ARHGAP25, ARHGAP30, ARHGAP4, ARHGAP45, ARHGAP9, ARHGDIA, ARHGDIB, ARHGEF1, ARHGEF2, ARHGEF6, ARID4B, ARID5B, ARIH2, ARL2, ARL2BP, ARL4C, ARL5A, ARL6IP1, ARL6IP4, ARL6IP5, ARLN, ARPC1B, ARPC2, ARPC3, ARPC4, ARPC5, ARPC5L, ARRB2, ARRDC1, ASAH1, ASF1A, ASH1L, ATF7IP, ATG12, ATG3, ATM, ATP1A1, ATP1B3, ATP2B1, ATP5F1A, ATP5F1B, ATP5F1C, ATP5F1D, ATP5F1E, ATP5IF1, ATP5MC1, ATP5MC2, ATP5MC3, ATP5ME, ATP5MF, ATP5MG, ATP5MJ, ATP5MK, ATP5PB, ATP5PD, ATP5PF, ATP5PO, ATP6AP1, ATP6AP2, ATP6V0B, ATP6V0C, ATP6V0E1, ATP6V0E2, ATP6V1E1, ATP6V1F, ATP6V1G1, ATRAID, ATRX, ATXN10, ATXN7L3B, AUP1, AURKAIP1, B2M, B3GNT2, BABAM1, BACC1, BANF1, BAX, BAZ1A, BAZ1B, BAZ2A, BBLN, BBX, BCAP31, BCAS2, BCLAF1, BDP1, BECN1, BIN1, BIN2, BIRC6, BLOC1S1, BLOC1S4, BNIP2, BPTF, BRD2, BRK1, BRWD1, BSG, BST2, BTF3, BTG1, BTG2, BTN3A2, BUB3, BUD31, BZW1, C11orf58, C12orf57, C12orf75, C14orf119, C15orf40, C16orf54, C18orf32, C19orf53, C1D, C1QBP, C1orf162, C9orf78, CA5B, CABIN1, CACYBP, CALCOCO2, CALHM2, CALM1, CALM2, CALM3, CALR, CAMK4, CAMLG, CANX, CAP1, CAPN1, CAPN2, CAPZA1, CAPZA2, CAPZB, CARD16, CARHSP1, CASP1, CASP4, CASP8, CAST, CAT, CBLB, CBX3, CCDC107, CCDC12, CCDC124, CCDC167, CCDC69, CCDC85B, CCDC91, CCL4, CCL5, CCND2, CCND3, CCNDBP1, CCNG1, CCNI, CCNL1, CCS, CCSER2, CCT2, CCT3, CCT4, CCT5, CCT6A, CCT7, CCT8, CD164, CD2, CD226, CD247, CD27, CD2BP2, CD300A, CD320, CD37, CD3D, CD3E, CD3G, CD44, CD46, CD47, CD48, CD5, CD52, CD53, CD55, CD6, CD63, CD69, CD7, CD74, CD82, CD84, CD8A, CD8B, CD96, CD99, CDC123, CDC25B, CDC26, CDC37, CDC40, CDC42, CDC42EP3, CDC42SE1, CDC42SE2, CDIP1, CDIPT, CDK12, CDK2AP2, CDK5RAP3, CDKN1B, CELF2, CENPC, CEP57, CFAP97, CFDP1, CFL1, CFLAR, CHCHD10, CHCHD2, CHD1, CHD2, CHD9, CHIC2, CHMP2A, CHMP4A, CHMP7, CHST12, CHURC1, CIAO1, CIAO2A, CIAO2B, CIB1, CIRBP, CITED2, CKLF, CLDND1, CLEC2B, CLEC2D, CLIC1, CLIC3, CLK1, CLNS1A, CLPP, CLTA, CLTB, CMPK1, CMTM3, CMTM6, CNBP, CNDP2, CNIH1, CNN2, CNOT2, CNOT6L, CNOT7, CNOT8, CNPPD1, CNPY2, CNPY3, COA3, COMMD2, COMMD6, COMMD7, COMMD8, COMT, COPB1, COPB2, COPE, COPS2, COPS5, COPS6, COPS8, COPS9, COPZ1, CORO1A, CORO1B, CORO7, COTL1, COX14, COX16, COX17, COX20, COX4I1, COX5A, COX5B, COX6A1, COX6B1, COX6C, COX7A2, COX7A2L, COX7B, COX7C, COX8A, COXFA4, CPNE1, CPNE3, CRBN, CRIP1, CRLF3, CSDE1, CSK, CSNK1A1, CSNK1D, CSNK2B, CSRP1, CST7, CSTB, CTNNB1, CTR9, CTSA, CTSC, CTSD, CTSS, CTSW, CUTA, CWC15, CWC25, CXCR3, CXCR4, CYB561, CYB561D2, CYB5B, CYB5R3, CYBA, CYBC1, CYC1, CYCS, CYFIP2, CYLD, CYRIB, CYTH1, CYTH4, CYTIP, CZIB, DAD1, DAP3, DARS1, DAXX, DAZAP2, DBI, DBNL, DCAF11, DCAF7, DCK, DCTN2, DCTN3, DCXR, DDAH2, DDB1, DDIT4, DDOST, DDRGK1, DDT, DDX17, DDX18, DDX21, DDX24, DDX39A, DDX39B, DDX3X, DDX46, DDX5, DDX50, DDX54, DDX6, DECR1, DEDD2, DEF6, DEGS1, DEK, DENND1C, DENND2D, DENR, DERL1, DGCR6L, DGKA, DGKD, DGKZ, DGUOK, DHPS, DHRS7, DHX36, DIAPH1, DIP2A, DNAJA1, DNAJA2, DNAJB1, DNAJB14, DNAJB6, DNAJC1, DNAJC15, DNAJC19, DNAJC3, DNAJC4, DNAJC7, DNAJC8, DNMT1, DNTTIP2, DOCK10, DOCK8, DOK2, DPM3, DPP7, DPY30, DPYD, DR1, DRAP1, DSTN, DUSP1, DUSP2, DUT, DYNC1H1, DYNLL1, DYNLT1, EAPP, ECH1, ECHS1, EDF1, EEF1A1, EEF1B2, EEF1D, EEF1G, EEF2, EEIG1, EFCAB14, EFR3A, EGLN2, EHD1, EID1, EIF1, EIF1AX, EIF1B, EIF2A, EIF2AK1, EIF2AK2, EIF2S2, EIF2S3, EIF3A, EIF3D, EIF3E, EIF3F, EIF3G, EIF3H, EIF3I, EIF3K, EIF3L, EIF3M, EIF4A1, EIF4A2, EIF4A3, EIF4B, EIF4E2, EIF4EBP2, EIF4G2, EIF4H, EIF5, EIF5A, EIF5B, EIF6, ELF1, ELF2, ELOB, ELOC, ELOVL5, EMB, EMC10, EMC3, EMC4, EMC6, EMC7, EMD, EML4, EMP3, ENO1, ENSA, ENY2, EPB41, EPC1, EPRS1, ERAP2, ERCC5, ERGIC2, ERGIC3, ERH, ERICH1, ERLEC1, ERP29, ERP44, ESD, ESYT1, ETFA, ETFB, ETHE1, ETS1, EVI2A, EVI2B, EVL, EWSR1, EZR, FAAP20, FAM107B, FAM13B, FAM162A, FAM174C, FAM177A1, FAM204A, FAM32A, FAU, FBL, FBXO7, FBXW5, FCMR, FCRL3, FCRL6, FDFT1, FDPS, FERMT3, FGD3, FGFR1OP2, FIBP, FIP1L1, FIS1, FKBP11, FKBP1A, FKBP5, FKBP8, FLI1, FLII, FLNA, FLOT1, FLOT2, FLT3LG, FNBP1, FNBP4, FNTA, FOS, FOXN2, FOXN3, FOXP1, FPGS, FRG1, FTH1, FTL, FUNDC2, FUS, FUT7, FXR1, FXYD2, FXYD5, FXYD7, FYB1, FYN, FYRD1, FYTTD1, G3BP1, G3BP2, G6PD, GABARAP, GABARAPL2, GADD45B, GADD45GIP1, GANAB, GAPDH, GATA3, GBP1, GBP2, GBP4, GBP5, GCC2, GCHFR, GCSAM, GDI1, GDI2, GGNBP2, GHITM, GID8, GIMAP1, GIMAP2, GIMAP4, GIMAP5, GIMAP6, GIMAP7, GLG1, GLIPR1, GLIPR2, GLO1, GLOD4, GLRX, GLTP, GLUD1, GMFG, GNAI2, GNAI3, GNAS, GNB2, GNG2, GNG5, GNL1, GNLY, GNPTG, GOLGA4, GOLGA7, GOLGB1, GOLPH3, GON4L, GORASP2, GPATCH8, GPBP1, GPI, GPR108, GPR171, GPR65, GPRIN3, GPS1, GPS2, GPSM3, GPX4, GRAMD1A, GRB2, GRK6, GRSF1, GSDMD, GSTK1, GSTO1, GSTP1, GTF2A2, GTF2F1, GTF2I, GTF3A, GTF3C6, GUK1, GYG1, GYPC, GZMA, GZMB, GZMH, GZMK, GZMM, H1-10, H1-3, H1-4, H2AZ1, H2AZ2, H3-3A, H3-3B, H4C3, HACD4, HADHA, HAX1, HBP1, HCLS1, HCST, HDAC1, HDDC2, HECTD1, HERPUD1, HERPUD2, HIGD2A, HIKESHI, HINT1, HK1, HLA-A, HLA-B, HLA-C, HLA-DPA1, HLA-DPB1, HLA-DQB1, HLA-DRA, HLA-DRB1, HLA-DRB5, HLA-E, HLA-F, HM13, HMGB1, HMGB2, HMGN1, HMGN2, HMGN3, HMGN4, HMOX2, HNRNPA0, HNRNPA1, HNRNPA2B1, HNRNPA3, HNRNPC, HNRNPDL, HNRNPF, HNRNPH1, HNRNPH2, HNRNPH3, HNRNPK, HNRNPM, HNRNPR, HNRNPU, HNRNPUL1, HOPX, HP1BP3, HPCAL1, HPS1, HSD17B10, HSD17B11, HSF1, HSP90AA1, HSP90AB1, HSP90B1, HSPA4, HSPA5, HSPA8, HSPA9, HSPB1, HSPD1, HSPE1, HSPH1, HTATSF1, IAH1, IARS2, ICAM2, ICAM3, ID2, IDH2, IDH3G, IDS, IER2, IER3IP1, IFI16, IFI27L2, IFI6, IFITM1, IFITM2, IFITM3, IFNAR2, IFT25, IGBP1, IGFLR1, IK, IKZF1, IKZF3, IL10RA, IL16, IL27RA, IL2RB, IL2RG, IL32, IL7R, ILF2, ILF3, ILK, IMMT, IMP3, INO80E, INPP4B, INTS11, IQGAP1, IRF1, IRF2, IRF3, IRF9, ISCU, ISG15, ISG20, ITGA4, ITGAL, ITGAM, ITGB1, ITGB1BP1, ITGB2, ITGB7, ITM2A, ITM2B, ITM2C, ITPA, ITSN2, JAK1, JMJD1C, JPT1, JTB, JUN, JUNB, KCNA3, KCNAB2, KDELR1, KDELR2, KDM5A, KEAP1, KGD4, KHDRBS1, KIF22, KIF2A, KIF5B, KIR3DL2, KLF13, KLF2, KLF3, KLF6, KLRC2, KLRC4, KLRD1, KLRG1, KLRK1, KMT2E, KPNB1, KRAS, KRCC1, KRR1, KRT10, KRTCAP2, KTN1, KXD1, LAG3, LAIR1, LAMP1, LAMTOR1, LAMTOR2, LAMTOR4, LAMTOR5, LAPTM4A, LAPTM5, LARS1, LASP1, LAT, LBH, LBR, LCK, LCP1, LCP2, LDHA, LDHB, LDLRAP1, LEF1, LEPROTL1, LGALS1, LGALS3, LIMD2, LIME1, LITAF, LLPH, LMAN1, LMAN2, LMBRD1, LNPEP, LPIN2, LPXN, LRP10, LRPAP1, LRRFIP1, LSM10, LSM14A, LSM2, LSM3, LSM4, LSM5, LSM6, LSM7, LSM8, LSP1, LTAP1, LTB, LUC7L2, LUC7L3, LY6E, LY9, LYAR, LYPLA1, LYPLA2, LYSMD2, M6PR, MACF1, MACROH2A1, MAD1L1, MAF1, MAGED2, MAGOH, MAL, MAN2B1, MAP1LC3B, MAP4, MAP4K1, MAPK1IP1L, MAPKAPK3, MAPRE2, MAT2B, MATK, MAX, MBD4, MBNL1, MBP, MCL1, MCRS1, MCUB, MDH1, MDH2, MEA1, MEAF6, MED10, MED15, MED4, MESD, METTL23, METTL26, METTL5, METTL9, MFF, MFNG, MGAT1, MGAT4A, MGST3, MICOS10, MICOS13, MIEN1, MIER1, MIF, MKRN1, MLF2, MMADHC, MOB1A, MOB3A, MOB4, MORF4L1, MPC2, MPG, MPHOSPH8, MRFAP1, MRFAP1L1, MRPL10, MRPL11, MRPL14, MRPL18, MRPL20, MRPL3, MRPL33, MRPL34, MRPL41, MRPL43, MRPL51, MRPL52, MRPL54, MRPL57, MRPS12, MRPS15, MRPS18B, MRPS21, MRPS24, MRPS26, MRPS30, MRPS34, MRPS35, MRPS5, MRPS6, MRPS7, MSN, MT-ATP6, MT-ATP8, MT-CO1, MT-CO2, MT-CO3, MT-CYB, MT-ND1, MT-ND2, MT-ND3, MT-ND4, MT-ND4L, MT-ND5, MT-ND6, MT1F, MT1X, MT2A, MTCH1, MTDH, MTLN, MTPN, MVP, MYADM, MYCBP2, MYD88, MYDGF, MYH9, MYL12A, MYL12B, MYL6, MYO1F, MYO1G, MZT2A, MZT2B, N4BP2L2, NAA38, NAA60, NACA, NAP1L1, NAP1L4, NAPA, NASP, NBDY, NCBP2AS2, NCF1, NCKAP1L, NCOA4, NCOR1, NCOR2, NCR3, NDFIP1, NDUFA1, NDUFA10, NDUFA11, NDUFA12, NDUFA13, NDUFA2, NDUFA3, NDUFA5, NDUFA6, NDUFA7, NDUFA9, NDUFAB1, NDUFAF3, NDUFAF8, NDUFB1, NDUFB10, NDUFB11, NDUFB2, NDUFB3, NDUFB4, NDUFB5, NDUFB6, NDUFB7, NDUFB8, NDUFB9, NDUFC1, NDUFC2, NDUFS2, NDUFS3, NDUFS5, NDUFS6, NDUFS7, NDUFS8, NDUFV1, NDUFV2, NECAP2, NEDD8, NELL2, NEMF, NFATC3, NFKBIA, NHERF1, NHP2, NIBAN1, NICOL1, NIFK, NIN, NINJ1, NIPBL, NKG7, NKTR, NME2, NME3, NOL7, NONO, NOP10, NOP53, NOP58, NOSIP, NPDC1, NPEPPS, NPM1, NR1H2, NR3C1, NRBP1, NRDC, NSA2, NSD3, NSF, NSFL1C, NSG1, NSMCE1, NT5C, NUB1, NUCB1, NUCB2, NUCKS1, NUCLEOLIN, NUDC, NUDT21, NUDT5, NUTF2, OAZ1, OCIAD1, OCIAD2, ODF2L, OFD1, OGA, OGFR, OGT, OLA1, OPTN, ORAI1, ORMDL1, ORMDL3, OS9, OSBPL8, OST4, OSTC, OSTF1, OTUB1, OXA1L, P2RY8, P4HB, PA2G4, PABPC1, PABPC4, PAFAH1B1, PAIP2, PAK2, PAPOLA, PARK7, PARP1, PARP8, PARVG, PAXX, PBXIP1, PCBP1, PCBP2, PCED1B, PCIF1, PCM1, PCMT1, PCMTD1, PCNP, PCSK7, PDAP1, PDCD10, PDCD2, PDCD4, PDCD5, PDCD6, PDCD6IP, PDE3B, PDIA3, PDIA4, PDIA6, PDLIM2, PEBP1, PECAM1, PET100, PFDN2, PFDN5, PFKL, PFN1, PGAM1, PGK1, PGLS, PGM1, PHB1, PHB2, PHF1, PHF11, PHF20, PHF3, PHF5A, PHIP, PHPT1, PIAS1, PIGC, PIH1D1, PIK3CD, PIK3IP1, PIK3R1, PIK3R5, PILRB, PIM1, PIN1, PIN4, PITHD1, PITPNC1, PJA2, PKM, PLAAT4, PLAC8, PLCG1, PLD3, PLEK, PLEKHJ1, PLP2, PLSCR3, PMPCB, PNISR, PNKD, PNN, PNP, PNPLA2, PNRC1, PNRC2, POLD4, POLE3, POLE4, POLR1D, POLR1H, POLR2B, POLR2C, POLR2E, POLR2F, POLR2G, POLR2I, POLR2J, POLR2K, POLR2L, POLR3GL, POMP, POP5, PPA1, PPCS, PPDPF, PPHLN1, PPIA, PPIB, PPID, PPIG, PPIH, PPM1G, PPM1K, PPM1M, PPP1CA, PPP1CC, PPP1R10, PPP1R11, PPP1R12A, PPP1R15A, PPP1R18, PPP1R2, PPP1R7, PPP2CA, PPP2R1A, PPP2R2A, PPP2R5C, PPP3CC, PPP4C, PPP4R2, PPP4R3B, PPP6C, PRDX1, PRDX2, PRDX5, PRDX6, PRELID1, PRF1, PRKACB, PRKCB, PRKCH, PRKCSH, PRKD2, PRKDC, PRMT1, PRMT2, PRP4K, PRPF31, PRPF38B, PRPF40A, PRPF6, PRPF8, PRPS1, PRR13, PRRC2A, PRRC2B, PRRC2C, PSAP, PSENEN, PSIP1, PSMA1, PSMA2, PSMA3, PSMA4, PSMA5, PSMA6, PSMA7, PSMB1, PSMB10, PSMB2, PSMB3, PSMB4, PSMB6, PSMB8, PSMB9, PSMC1, PSMC3, PSMC4, PSMC5, PSMC6, PSMD11, PSMD13, PSMD2, PSMD3, PSMD4, PSMD6, PSMD7, PSMD8, PSMD9, PSME1, PSME2, PSMF1, PSMG2, PSTPIP1, PTBP1, PTBP3, PTDSS1, PTGDR, PTGER2, PTGES3, PTK2B, PTMA, PTMS, PTP4A2, PTPN1, PTPN2, PTPN4, PTPN6, PTPN7, PTPRC, PTPRCAP, PTRHD1, PUF60, PWP1, PXN, PYCARD, PYCR2, PYHIN1, PYURF, R3HDM4, RAB11A, RAB11B, RAB14, RAB1B, RAB24, RAB27A, RAB29, RAB2A, RAB37, RAB4A, RAB4B, RAB5C, RAB5IF, RAB6A, RAB7A, RAB8A, RABAC1, RABGAP1L, RAC1, RAC2, RACK1, RAD21, RAD23A, RALY, RAN, RANBP1, RAP1A, RAP1B, RAP2B, RAPGEF6, RASA2, RASA3, RASAL3, RASGRP2, RASSF1, RASSF5, RASSF7, RBBP4, RBBP7, RBCK1, RBIS, RBL2, RBM17, RBM22, RBM25, RBM3, RBM39, RBM4, RBM6, RBM8A, RBMS1, RBMX, RBX1, RCAN3, RCN2, RCSD1, RECQL, REEP5, REL, RELA, RER1, RESF1, REST, REX1BD, RFC1, RFTN1, RGCC, RGS10, RGS14, RGS19, RHBDD2, RHEB, RHOA, RHOC, RHOF, RHOG, RHOH, RIC8A, RIN3, RIOK3, RIPOR2, RNASEH2B, RNASEH2C, RNASEK, RNASET2, RNF10, RNF113A, RNF114, RNF115, RNF125, RNF149, RNF166, RNF167, RNF181, RNF213, RNF216, RNF4, RNF5, RNF7, RNH1, RNMT, RNPS1, RO60, ROCK1, ROMO1, RORA, RPA1, RPA2, RPAIN, RPIA, RPL10, RPL10A, RPL11, RPL12, RPL13, RPL13A, RPL14, RPL15, RPL17, RPL18, RPL18A, RPL19, RPL21, RPL22, RPL22L1, RPL23, RPL23A, RPL24, RPL26, RPL27, RPL27A, RPL28, RPL29, RPL3, RPL30, RPL31, RPL32, RPL34, RPL35, RPL35A, RPL36, RPL36A, RPL36AL, RPL37, RPL37A, RPL38, RPL39, RPL4, RPL41, RPL5, RPL6, RPL7, RPL7A, RPL7L1, RPL8, RPL9, RPLP0, RPLP1, RPLP2, RPN1, RPN2, RPS10, RPS11, RPS12, RPS13, RPS14, RPS15, RPS15A, RPS16, RPS17, RPS18, RPS19, RPS19BP1, RPS2, RPS20, RPS21, RPS23, RPS24, RPS25, RPS26, RPS27, RPS27A, RPS27L, RPS28, RPS29, RPS3, RPS3A, RPS4X, RPS4Y1, RPS5, RPS6, RPS6KA1, RPS7, RPS8, RPS9, RPSA, RRAS2, RRP1B, RSBN1L, RSF1, RSL1D1, RSL24D1, RSRC2, RSRP1, RTF1, RTF2, RTN4, RTRAF, RWDD1, S100A10, S100A11, S100A4, S100A6, S1PR1, SACM1L, SAFB, SAMD3, SAMD9, SAMHD1, SAP18, SAP30BP, SARAF, SASH3, SAT1, SAT2, SATB1, SBDS, SCAF11, SCAMP2, SCAMP3, SCAND1, SCML4, SCP2, SDAD1, SDCBP, SDF2L1, SDF4, SDHA, SDHAF2, SDHC, SDHD, SEC11A, SEC11C, SEC13, SEC31A, SEC61A1, SEC61B, SEC61G, SEC62, SELENOF, SELENOH, SELENOK, SELENOM, SELENOS, SELENOT, SELENOW, SELL, SELPLG, SEM1, SEMA4D, SENP6, SEPHS2, SEPTIN1, SEPTIN11, SEPTIN2, SEPTIN6, SEPTIN7, SEPTIN9, SERBP1, SERF2, SERINC1, SERINC3, SERP1, SERPINB1, SET, SETX, SF1, SF3A1, SF3A2, SF3A3, SF3B1, SF3B2, SF3B4, SF3B5, SF3B6, SFPQ, SFXN1, SGSM3, SH2D1A, SH2D2A, SH3BGRL, SH3BGRL3, SH3BP1, SH3BP5, SH3GLB1, SH3KBP1, SH3YL1, SHFL, SHISA5, SHKBP1, SIGIRR, SIRPG, SIT1, SIVA1, SKAP1, SKP1, SLAMF6, SLBP, SLC25A3, SLC25A36, SLC25A38, SLC25A39, SLC25A5, SLC25A6, SLC2A3, SLC35H1, SLC38A1, SLC3A2, SLC44A2, SLC4A7, SLC66A3, SLC75A1, SLFN5, SLTM, SMAP1, SMAP2, SMARCA5, SMARCB1, SMARCC2, SMARCE1, SMC1A, SMC5, SMCHD1, SMDT1, SMG1, SMIM12, SMIM26, SMNDC1, SMPD1, SMS, SNAP23, SNAPIN, SND1, SNRK, SNRNP200, SNRNP40, SNRNP70, SNRPA, SNRPB, SNRPB2, SNRPC, SNRPD1, SNRPD2, SNRPE, SNRPF, SNRPG, SNRPN, SNU13, SNW1, SNX1, SNX17, SNX3, SNX6, SOD1, SON, SORL1, SP100, SP110, SP140L, SPAG7, SPCS1, SPCS2, SPCS3, SPG21, SPINT2, SPN, SPOCK2, SPSB3, SPTAN1, SQOR, SQSTM1, SREK1, SRGN, SRI, SRP14, SRP19, SRP72, SRP9, SRPK2, SRPRA, SRRM1, SRRM2, SRSF1, SRSF10, SRSF11, SRSF2, SRSF3, SRSF4, SRSF5, SRSF7, SRSF8, SRSF9, SS18L2, SSB, SSBP1, SSNA1, SSR1, SSR2, SSR3, SSR4, SSRP1, SSU72, ST13, ST3GAL1, STAG2, STARD7, STAT1, STAT3, STAT5A, STAU1, STING1, STIP1, STK10, STK17A, STK17B, STK38, STK4, STMN3, STMP1, STOM, STRAP, STUB1, STX10, STX17, STX8, STXBP2, SUB1, SUCLG1, SUGT1, SUMO1, SUMO2, SUMO3, SUN2, SUPT16H, SUPT4H1, SURF1, SURF4, SVBP, SVIP, SYF2, SYNCRIP, SYNE1, SYNE2, SYNGR2, SYNRG, SYPL1, SYTL1, SYTL2, SZRD1, TADA3, TAF12, TAF15, TAF1D, TAF7, TAGAP, TAGLN2, TALDO1, TAOK3, TAP1, TAP2, TAPBP, TASOR, TAX1BP1, TBC1D10C, TBCA, TBCB, TBCC, TBX21, TC2N, TCEA1, TCF25, TCF7, TCIRG1, TCP1, TECR, TERF2IP, TES, TEX264, TGFB1, TGOLN2, THEM4, THEMIS, THOC2, THOC3, THOC7, THRAP3, THUMPD1, THYN1, TIA1, TIAL1, TIMM17B, TIMP1, TINF2, TKT, TLE5, TLN1, TM9SF2, TMA7, TMBIM1, TMBIM4, TMBIM6, TMC6, TMC8, TMCO1, TMED10, TMED2, TMED3, TMED4, TMED5, TMED9, TMEM109, TMEM123, TMEM147, TMEM14B, TMEM14C, TMEM160, TMEM179B, TMEM219, TMEM230, TMEM243, TMEM256, TMEM258, TMEM35B, TMEM43, TMEM50A, TMEM59, TMEM9B, TMF1, TMOD3, TMPO, TMSB10, TMSB4X, TMX4, TNFAIP3, TNFAIP8, TNFRSF14, TNFSF10, TNIP1, TNRC6B, TOB1, TOMM20, TOMM22, TOMM5, TOMM6, TOMM7, TOR1AIP1, TOX4, TPI1, TPM3, TPM4, TPP2, TPR, TPST2, TPT1, TRA2B, TRABD, TRABD2A, TRADD, TRAF3IP3, TRAF5, TRAM1, TRAPPC1, TRAPPC3, TRAPPC5, TRAPPC6A, TRAT1, TRIM22, TRIR, TRMT112, TSC22D3, TSC22D4, TSEN15, TSEN54, TSLIG1, TSNAX, TSPAN14, TSPAN32, TSPO, TSR2, TSSC4, TSTD1, TTC1, TTC3, TTC39C, TUBA1A, TUBA1B, TUBA4A, TUBB, TUFM, TUT4, TWF2, TXK, TXN, TXN2, TXNDC12, TXNIP, TXNL1, U2AF2, U2SURP, UBA2, UBA52, UBAC2, UBASH3A, UBB, UBC, UBE2A, UBE2B, UBE2D2, UBE2D3, UBE2F, UBE2G1, UBE2G2, UBE2I, UBE2J1, UBE2K, UBE2L3, UBE2L6, UBE2N, UBE2V1, UBE2V2, UBE3A, UBL5, UBLCP1, UBQLN2, UBR2, UBTF, UBXN1, UBXN4, UCP2, UFC1, UFD1, UFL1, UFM1, UGP2, UHMK1, UNC119, UPF3A, UPP1, UQCR10, UQCR11, UQCRB, UQCRC1, UQCRC2, UQCRFS1, UQCRH, UQCRQ, URM1, USB1, USP11, USP15, USP16, USP34, USP4, USP47, UTRN, UXT, VAMP2, VAMP5, VAMP8, VAPA, VASP, VBP1, VCP, VDAC1, VDAC2, VDAC3, VIM, VKORC1, VMA22, VPS13C, VPS26B, VPS28, VPS29, VPS35, VPS36, VPS4B, VPS51, VSIR, VTI1B, WAPL, WAS, WASF2, WASHC1, WBP1, WBP11, WBP2, WDR1, WDR83OS, WIPF1, WIPI2, WSB1, WTAP, XAB2, XAF1, XBP1, XCL1, XPA, XRCC5, XRCC6, XRN1, XRN2, YARS1, YBX1, YDJC, YIPF3, YME1L1, YPEL3, YPEL5, YTHDC1, YTHDF2, YWHAB, YWHAE, YWHAQ, YWHAZ, YY1, ZAP70, ZBTB38, ZC3H15, ZC3HAV1, ZFAND6, ZFP36, ZFP36L1, ZFP36L2, ZFR, ZMAT2, ZNF148, ZNF207, ZNF217, ZNF22, ZNF24, ZNF428, ZNF638, ZNF655, ZNF683, ZNF706, ZNF800, ZNHIT1, ZNHIT3, ZRANB2, ZYX
